Paper: PMC11063017
Source: Rummagene, which extracts columns of genes from supplementary tables. Genes are given as human symbols even where the study used another organism, and not in the table's order.

Column: 262_2024_Article_3695.nxml-Table_1-Cytokine_pg_ml
Genes (16): CCL3, CXCL9, CX3CL1, IL13, IL10, IFNL2, IL2, CCL4, CCL27, CCL2, IL5, CCL7, IL15, IL18, CXCL10, IL4
